Paper: PMC11029925
Gene lists read by software from the paper's tables and supplementary files (Rummagene). Names were converted to human gene symbols, whatever the organism studied; row order is not kept.

Column: medi-103-e37831.nxml-Table_1-Gene
Genes (6): CDK1 BUB1B CDCA8 CCNA2 KIF20A CCNB1
